Paper: PMC11316312
Source: Rummagene, which extracts columns of genes from supplementary tables. Genes are given as human symbols even where the study used another organism, and not in the table's order.

Column: 40478_2024_1838_MOESM10_ESM.xlsx-d_DE_Paired_analysis-ENSBL_ID; 40478_2024_1838_MOESM10_ESM.xlsx-d_DE_Paired_analysis-SYMBOL
Genes (12): CCL18, CD79A, CST4, ENPEP, GTF2H4, KRT7, LILRB2, MUC16, NALF1, SHANK3, SOSTDC1, ST8SIA6

Column: 40478_2024_1838_MOESM10_ESM.xlsx-e_DE_recurrent_vs_non_recurrent-SYMBOL
Genes (9): ADH1B, HLA-DMA, HOXC5, HOXC9, LMAN1L, MASP1, PSD2, RPS9, TCF21
